Paper: PMC10614366
Source: Rummagene, which extracts columns of genes from supplementary tables. Genes are given as human symbols even where the study used another organism, and not in the table's order.

Column: 13046_2023_2867_MOESM1_ESM.docx-5-markers
Caption: The blood samples and data of cohorts **1**  Additional file 1: Supplementary Table 1. Clinicopathological characteristic of the patients in cohort 1. Supplementary Table 2. Clinicopathological characteristic of the patients in cohort 2. Supplementary Table 3. Clinicopathological characteristic of the patients in cohort 3. Supplementary Table 4. Clinicopathological characteristic of the patients in the external cohort. Supplementary Table 5. Univariate and multivariate Cox regression analyses of factors associated with overall survival and disease-free survival in TCGA LIHC dataset. Supplementary Table 6. Markers of immune cells. Supplementary Fig. 1. The correlation between the expression of SF3B4 gene and the prognosis of ten different types of cancer in TCGA.A Overall survival rate and B Disease-free survival rate, as well as the expression of SF3B4 gene in various tumors using GEPIA2 software. Supplementary Fig. 2. EV-AFP expression and its diagnostic power in HCC. A Box plot of AFP expression in blood-derived EVs from different diseases. NP, normal person; CHD, coronary heart disease; CRC, colorectal cancer; HCC, hepatocellular carcinoma; PAAD, pancreatic adenocarcinoma; TPM, transcripts per million B Expression of serum EV-AFP based on the stage of liver disease (left) and AUCs of serum EV-AFP compared to serum EV-SF3B4 for diagnosing HCC (right) in the external cohort. Statistically significant differences were determined using one-way ANOVA with Tukey’s multiple comparisons test. Compared to HC; *P <0.05, **P <0.01. Supplementary Fig. 3. The distribution of five well-known MDSC markers in whole cells. Supplementary Fig. 4. The relationship between SF3B4 Copy Number Variation and immune infiltration. *P <0.05, **P<0.01. Supplementary Fig. 5. Bar chart showing the expression of SF3B4 and MDSC markers in a set of 86 pairs of HCC tissues
Genes (46): BCL6 CCL17 CCR5 CCR8 CD163 CD19 CD2 CD209 CD33 CD3D CD3E CD3G CD4 CD68 CD79A CD80 CD83 CD8A CD8B CTLA4 CXCL13 CXCR2 CXCR3 CXCR5 GATA3 ICOS IL10 IL12A IL12B IL13 IL17A IL1A IL21 IL6 IRF4 IRF5 LAG3 LOX MPO PPARA S100A8 S100A9 STAT1 STAT3 STAT4 STAT6
